Gene lists read by software from the paper's tables and supplementary files (Rummagene). Names were converted to human gene symbols, whatever the organism studied; row order is not kept.

Genes (5): VEGFA HGF FGF2 CTNNA1 ITGB1
Column: 41467_2025_62320_MOESM1_ESM.pdf-1-Gene

Paper: PMC12332078
